Paper: PMC11854098
Gene lists read by software from the paper's tables and supplementary files (Rummagene). Names were converted to human gene symbols, whatever the organism studied; row order is not kept.

Column: entropy-27-00209.nxml-Table_2-Code
Genes (10): C12orf57 C2 C3 C4A C5 C6 C7 C9 PLAC8 SUPT20H
